Paper: PMC11722014
Gene lists read by software from the paper's tables and supplementary files (Rummagene). Names were converted to human gene symbols, whatever the organism studied; row order is not kept.

Column: molecules-30-00058.nxml-Table_1-Gene
Genes (8): PTGER1, TBP, COL1A1, PTGES, RUNX2, NR1H4, PTGS2, PTGER4
